Paper: PMC2881026 (part 1 of 2)
Gene lists read by software from the paper's tables and supplementary files (Rummagene). Names were converted to human gene symbols, whatever the organism studied; row order is not kept.

Column: 1471-2164-11-292-S1.XLS-SLA_RI_Table_S1-HUMAN_ALIASES
Caption: The porcine chip referred to as SLA-RI/NRSP8-**1**  Additional file 1Detailed information of probes in the Porcine SLA-RI oligonucleotide set. The file SLA_RI_Table_S1.xls is an excel file, which contains the detailed information and GO annotation information for the genes or probes included in the SLA-RI set  Click here for file
Genes (1898): CAPN1, HSPA4, PLA2G6, RHOH, SPACA4, ITGB4, NOD2, MMD, VEGFA, CD33, CDC42, ALOX5AP, TNKS2, F13A1, DUOX2, BSG, LAMA1, WASF1, B3GALNT1, HSP90AB1, PTK2, TENM1, BRCA2, LY86, GNAQ, HNF1B, FOXN3, JUN, OPRM1, CCR10, STAP1, CDH7, NCOR1, RAD51, IL31RA, RAF1, ARHGAP35, CDK5, CELSR3, PLAU, SLC39A7, CR1, BCL2A1, PLA2G2D, SLC6A5, SH2D1A, ADGRE5, PSMD5, PSMA1, NLRP2, TRAF4, CD58, ATP6V1E1, SNRNP70, CDK4, FERMT2, PMF1, OSTF1, YARS1, PPBP, CASP9, TCF12, HNRNPM, TAC1, HAVCR1, PGLYRP1, LY75, MAPK6, POU2F1, TCF3, PTPRB, LY96, INPP5D, CX3CR1, HLA-DMA, CCL4, SLC14A1, CCN2, F3, ACHE, FOXP3, NOD1, TKT, KLF1, PAEP, PABPC4, LRFN4, RAET1E, TOB1, CDK2, DPP4, APEH, PTAFR, BLNK, PCDHA2, RUNX1, ABCB1, NINJ1, CD79B, RUNX1T1, BEX3, MCFD2, GFRA1, THBS4, RING1, TNFRSF17, PAK1, CCL28, HLA-DMB, ABCE1, ITIH4, TNFRSF10A, CD274, NFX1, PMEL, CD52, ZNF675, LY6E, CCNE2, ICAM2, FCAR, ENTPD3, LSM2, HDAC9, TLR9, MASP2, SOD2, LRRC8A, ATP2A3, ZBTB16, CDH11, CCNB2, CST8, BCL6B, EP300, ABHD16A, SP110, CPT1B, TNFRSF18, TLR1, NKX2-5, IFNG, CDK6, CCN5, OLR1, NFE2L1, HSF4, IL4R, NID1, RGS2, CCL21, ATP6V1G2, ACVR2A, NOS3, SELENOS, PODXL2, NME3, DEFB124, PCDH7, TTN, PHLDA1, CTNNAL1, NRP1, TMBIM6, EXO1, DPF2, CD99, MMP23B, PTPRS, PTPRM, HEXA, FCN2, CREM, PSMF1, FCER1A, PPARGC1A, ISG20, PRKD3, CXCL12, ADGRL3, EDN1, PSMA5, GP9, IL10RA, CUL4B, IL19, CLCN2, CXCL11, PPP1R11, ZFP57, FOSL1, ROBO4, NFKBIA, KDR, TFPI2, PARVB, CD300LG, TNFRSF1B, IFI16, RXRG, CDH22, PTN, DNASE2, MAP3K5, TNFSF4, PSMA7, ROR2, LY6G5B, IGDCC4, POPDC1, PSMB4, POSTN, NCK1, RHOA, MS4A1, AKT3, LUM, DDX3Y, PSMD1, PTPRC, FGR, CRADD, LRRN1, MDC1, DSG1, IGDCC3, S1PR3, HNRNPK, CD1A, VNN1, CLGN, CD160, SH3BP2, IL17B, TGFBI, CD2, PSG11, TINF2, KIT, IL7, MGST1, CARMIL1, FGFR4, CD81, DUSP13B, THBS2, TAC4, LCP1, BMP7, NFYA, FAT2, IRAK1, NTNG2, TNF, SEMA5A, MIA2, EIF2AK2, VCAN, PRELID1, ADIPOR2, TNFSF11, AIM2, LEPR, MAP3K3, RND1, MERTK, NLRP4, CFP, MAP2K3, MAPK10, TNXB, UBA52, PCDH12, F10, MRPS18B, ITGA10, TYMP, SLAMF1, HIVEP1, NECTIN1, NLRP12, VPS45, NKIRAS1, IFIT2, GRN, FBXW7, CNTN5, PSEN1, YWHAH, TAFA4, DEFB129, IGFBP1, C1QTNF7, CAMP, CHUK, TAX1BP3, ATL2, ABCC2, PDE4A, VWF, CLNS1A, SELP, TYMS, GP5, LTBP2, CLDN5, IFNL1, CXCR1, EFEMP2, LCN1, BAG4, PTPN11, ENPP1, MPZL2, CXCL9, NLRP5, CD99L2, IFI27, PTPN12, IL10RB, IGSF9, CD5L, CD101, NLRP14, VCL, MUC4, DDA1, NT5E, PCDH19, TBX21, DLK1, BTNL2, LRP1, SPG7, TRAF6, NFIB, TGFB3, WIPF1, BCL11B, EIF6, UNC5D, STK17A, CLEC4D, IRF8, HABP2, KLK5, TREM1, ATF4, DEDD, IL17RA, TGFBR1, TGFB2, MGA, HMOX1, CBFA2T3, CNTNAP5, KIRREL3, TAB1, AGTR1, LTK, CDK10, SCARA3, ZEB1, GADD45B, SCP2, CYP21A2, CLDN3, TBX1, PDYN, RALY, SERPIND1, MMP2, SPINK4, COL2A1, CCN4, AZGP1, BTBD9, NFATC4, MDM2, PPT2, SMAD4, CCL20, FUT4, PCDHB15, CDK17, CLEC12A, TBXT, PIK3R3, CYP19A1, RETN, MMP7, PRKDC, AMIGO1, CANX, APBA1, NCR2, PIM1, NLRP7, PMAIP1, BDKRB1, CERT1, TAFA2, PRNP, ST8SIA1, MVP, MYLK2, RFXANK, LEMD1, TAP1, ILK, ADAM2, CD70, PKP4, DUOX1, RASSF3, FOXO1, TYR, ICOSLG, TGFBR2, ERBB3, MYOZ1, P2RY1, SERPINA5, CARD6, PTX3, SORBS3, TRIO, MAVS, ARL4A, PDCD6, CLEC4A, PYDC1, MAPK9, RLN1, CASP3, LTB4R, RUNX3, CXCL10, ATF2, BGN, MYBPC2, TLR5, ARHGDIB, DPP8, SMAD1, PTPN21, USF2, EWSR1, PROC, DEFB123, KLK7, SERPINI1, LGALS3BP, USF1, BYSL, TIMP1, DNASE1L1, BMP1, PCDHGC3, PPARD, SKIC2, CNTN2, SOCS6, SOCS3, CCL8, RAX, PGF, EVI2A, GZMH, PSMC5, POMC, CIDEA, DUSP6, CNP, HMCN1, CD14, HDAC1, CPXM1, LGMN, CLNK, HMGB1, PLCG1, TROAP, RAP1A, CTSW, DSG3, AKAP10, IQGAP1, PF4, ACVR1B, TRIM26, PCDH20, RAC2, ATF1, LAX1, OTUB1, RAPGEF3, GPR68, TREML4, LTF, COCH, RAB13, IL1B, CMC4, NTRK3, TYK2, CD46, ADAMTS12, MSR1, FKBP8, FCGR3A, TWF2, CCNE1, NKX2-3, CD40LG, CARD14, CNR1, TFRC, SFTPD, UNC13D, CLDN14, JAM2, COMP, GLMN, CXCR6, SH2D1B, FGF7, LMTK1, KLF4, CIAPIN1, CDH26, PCDHGB7, PPP1R10, ZFPM1, MS4A6A, IL2RG, IL23A, DCC, SOCS5, TNFRSF10C, BTF3, RXFP4, IFNGR2, CD4, SERPINE1, CD7, PKIA, CPB2, AICDA, RLN3, PSMD11, LYVE1, PPP1CC, BCR, PADI4, CCR6, OSCAR, PRLR, SCRIB, LRP8, ABL1, NAMPT, IL13RA1, AIRE, IFNAR2, ESR1, NR0B1, POU2AF1, ITGA6, MLC1, ARAF, GFUS, STAB1, RSAD2, ADGRG1, DSC3, VEGFD, PNPLA6, MTF1, TG, KIAA0319, SARM1, CCND1, NLRP1, PECAM1, TP73, ENTPD5, NFIX, IL1A, CDH1, ST6GAL1, FCRL3, BMPR1B, POLR1G, ITIH3, F2, PTPRA, TCF4, UCP2, ARHGDIA, XBP1, PRKAA2, PSME3, NFKBIB, ADK, TRIM21, CR2, SERPINF2, CD96, LY6H, CD3D, BIRC3, CDON, LY6G6C, PPFIBP1, CCR8, SPINK5, NCR1, SELPLG, CALM2, HRH1, P2RY12, DEFB114, C3AR1, COL6A2, IGFBP3, NFATC1, CD1D, CLSTN1, CYP17A1, FLT4, ETV6, MAP4K3, IL36R, LPXN, KLRK1, JUP, RNF112, CLDN11, CD163L1, MLLT1, CEACAM3, BCL2L14, FGFR2, ADAM28, CYP4A11, PAM, MAPK8IP3, NRP2, NUP85, CASP1, IL2RA, GLYR1, LRRC17, CDC42BPB, POU3F3, BIRC2, SAMSN1, PIK3CG, OPRK1, ADGRL2, CEBPB, ADGRE1, VTCN1, AQP9, TREM2, UNC5C, MS4A12, AVEN, TRIP4, ALPK3, TNFSF12, ADGRL1, RXRB, CASP8AP2, FBLN1, IL6, CD180, APP, PROM1, LAG3, MXI1, DOK1, GIMAP7, M6PR, PSMD13, SLPI, MFAP3L, AMBP, PDGFB, PTPN13, WAS, CSF3R, CLEC4C, LGALS4, TMUB1, MAP3K12, MAP3K1, S100A7, ITGA2B, CLCA4, EBF2, CDH6, ITGA5, DBNL, ZAP70, THBS3, IRAK3, OGT, LCP2, CILP, DAP3, NFAT5, PCDHA11, PPP2R1B, SERPINI2, ARPC1B, FBL, IRF1, CHST1, ADAM10, EGFR, FPR1, SAA1, USP2, FCN1, TNFRSF25, IL17A, DCHS1, LRRN2, SH3KBP1, ACKR4, DCLRE1C, FGL2, LILRA2, PAXIP1, AOX1, ATP4B, TYROBP, CFB, CCL1, PGAP6, NLRP6, HNF1A, BST1, OBSCN, DEK, TNFSF18, PSME1, TNFAIP6, HRH3, BCL6, JAM3, GADD45A, ACSL4, ABI1, MAP2K2, GNRH1, ANXA11, ARHGDIG, FLT1, NFKBIE, FKBP5, PRKCQ, HTRA1, SPP1, ST6GALNAC4, DNAAF11, ME2, GDI2, SLC7A4, GCNT2, PML, NPM1, UBE2G1, MMP20, BCL10, SIGLEC8, CCL19, VIPR1, ANK2, OXGR1, IL12B, IKZF3, SPHK1, MADCAM1, OASL, UTP6, SRPX, RNF115, CADM4, CTSZ, SERPINA1, P2RX1, DCBLD2, SDCBP, ZFP91, LAMP1, IL18R1, PSMD4, RIGI, L1CAM, PTGDR2, SIGLEC5, ELP1, ADAM23, RPL32, SRC, IGSF6, MYDGF, PLA2G1B, COL7A1, PDCD2, CD79A, TFDP1, FASLG, NEGR1, MS4A8, MARCO, WASL, PAX3, DSCAM, RGS1, GATA1, CNR2, ITGA3, MDGA1, PPP3CA, GDF5, COL6A1, CDHR2, NTHL1, IGF2R, PLP1, PRDX2, IFNAR1, HAPLN3, MCM5, IGLL1, CD63, CTSF, PLSCR1, CHST4, IL13RA2, CCL7, SELE, CSF2RB, ERAP2, DAPK3, CD44, TACR1, PSME4, CD200, CHP1, PAK2, TNFSF15, TRIM38, RNF39, CD9, VAPA, SYMPK, ZYX, ADAM7, PIN1, MED1, OLFM1, GPI, TRAT1, FBXO9, MECR, STAT6, ELAVL4, DPH2, NEO1, CDH19, LMO2, OPRD1, MAGI1, VSIG1, FGF12, MAPK13, PCGF2, EPPIN, ROCK1, TRIM10, IL3, MYOM2, LILRB5, DDX21, PPARA, PIK3R2, KLRB1, PYCARD, SCYL1, HDAC5, FAM3D, MS4A7, KLF13, JCHAIN, SDC2, GPSM3, IFI6, TARP, FGFRL1, SRA1, ZNF593, S100B, TNFRSF10D, FGFR3, KLRC4, VKORC1, EMILIN1, CST7, PPP2CA, CCNDBP1, ITGB1, PSMD8, SDC1, IKBKB, ROM1, PTPN4, SOCS2, INSL3, LINGO4, SIGLEC12, GDF15, LTBR, TREML1, TREML2, CCR1, IFI35, C1QTNF2, MGST3, MR1, CTNND2, RYR1, RPS6KB2, ST8SIA2, TRPM4, MAPK12, TRAF5, MAPKAPK5, VARS2, VSIG4, TLR2, TICAM1, NRG1, TIMP2, HHEX, PAQR7, SPARC, CEBPG, RNF5, CDH5, RHOB, HAPLN1, CEACAM21, MKRN2, RORA, PIK3CD, FGF1, CD59, CABLES2, SF1, FCER2, HRH2, SART3, PTK7, MYBPC3, IL21R, THAP12, SUN2, DIDO1, CLDN4, FAM3B, HSD17B8, COL11A2, CBLB, BCL3, BPIFA1, SFTA2, HPSE, LOXL2, NECTIN3, FAF1, PARVA, RASA1, HCK, CLDN1, WFIKKN1, NDRG4, UCHL5, NCAM2, MMRN1, TLR4, NLRP3, MT3, MAP4K1, CCL27, NME1, NGF, RS1, ITGA11, SCARF2, MFAP2, BTG3, TF, PTCH1, COL14A1, IRAK1BP1, IL27, RPS6KB1, GNAI1, BTG2, LEP, BATF, PCDH18, TOP1, PLXNC1, TCIRG1, PSMB8, APLP1, CADM2, STAR, C3, MAP2K7, MYOT, EPHX1, LRFN2, ALOX12, CD300LB, LMAN1, MX2, RELN, DUSP15, CXCR4, RBP3, COLEC12, NTN4, KLF6, ITGA2, MFGE8, PCDHGA10, PPP2R2B, CCL23, FUT2, CXCL3, ITGAM, CXCL14, CYP3A4, PYY, PRKCB, AMH, RGS5, PMP22, SQSTM1, BCL7A, NFATC3, GATA2, CAPN7, FEN1, PLAUR, ZNF638, TIRAP, PSME2, ZNF225, C1QTNF6, ST3GAL5, TRIM22, CMTM6, GZMM, LAT2, TNIP1, MAP3K8, PTPN22, AGGF1, CXCL2, GBP4, CHI3L1, FCAMR, CCL11, MYH7, TAPBPL, HSPG2, ST3GAL4, SDC3, NRM, PLCZ1, HLA-DRA, LYPD4, EGFL8, VEGFB, SEMA3C, AMHR2, FECH, ILF2, BAG6, FCGR1A, POU3F1, STAT2, MS4A3, ADIPOQ, SSC4D, NTN1, CEBPD, SPACA3, ST6GALNAC5, BMPR2, USH2A, BCL2, EDA, GFRA2, SERPINH1, FERMT3, PIK3R1, PPIH, PCDH8, BNIP3L, SAT1, DBP, TRPC4AP, C1QTNF4, TEC, PRG2, IL1RAPL2, PSMD2, SCARF1, ITGB2, CYSLTR2, WWP1, TPBG, IL25, CCL24, MNX1, KLF9, CNTNAP1, PCDH1, LIME1, LYN, CD2BP2, DDR1, OMD, TBP, MCAM, ICAM3, EPHB3, MAPK3, SLAMF9, ABCG2, ANGPTL3, VDR, CLEC4E, OSMR, PARP4, ADAMTS13, PLA2G4A, CDKN2B, HOXD4, GCH1, PIAS4, AKT1, CD47, MLH1, PCDH15, MS4A5, CYP26B1, TNFRSF4, HES1, FAT1, CD247, SPA17, SIGLEC15, F13B, WT1, SIT1, LRRC4, MAP2K4, HSPD1, CCL16, CCL25, CD93, FAS, RAC1, PGM5, PGLYRP3, CFLAR, AIMP1, CLDN23, CCR9, GRM3, GZMA, MID2, ICAM1, AR, NDRG2, MAFF, DCHS2, PMCH, UCN, CASP7, TGFBR3, PREX1, HNF4A, ILF3, APLN, NRG2, P4HA1, GNL1, NFIL3, PLA2G2A, ENTPD1, SPAM1, ALDH9A1, SEPTIN9, SCARB2, METTL1, SYNE2, OXCT1, RTN4, TRAP1, CD28, SOD1, BAG5, LAP3, GDI1, FPR3, TRAF1, FYB1, ATP2A2, OMG, TAP2, TGFB1, ESAM, PCDHB1, BST2, MGAT4B, ORMDL2, AHSG, TP53BP1, LGALS3, ACKR2, CSF1R, CYP2C18, PAFAH2, THEMIS2, ERBB4, LIG1, CD27, HRG, CLDN16, ITGAV, PI3, CYTH1, DHX9, ENG, LRP10, PRDX5, IL20, IL2, IGFBPL1, SPI1, ATL1, PRKCD, LIMS1, LRRC4C, MYH11, SEMA4A, RB1, FOXO4, REL, NR1I2, PCDH17, FLI1, SAMHD1, JAK1, IFNA5, DNTT, GPANK1, MRC2, PBX2, TOLLIP, SERPINB5, CCL2, OLFM4, TNFAIP3, SGMS1, GLG1, ABCB4, TNFRSF13B, DGCR2, CASK, TUBB, CCNB1, CLSTN3, MED24, CPXM2, TPO, APBA2, PSMB9, LEF1, PRPF40A, KCNE1, CHIA, PIK3C3, NFKB1, IL21, PILRA, AEN, ZBTB12, CMTM4, MDGA2, ST8SIA4, PRAM1, CRISP1, SPN, NOTCH3, FKBPL, CD226, TRIM11, GRB2, RFX4, PTPN2, TRIM32, NONO, LILRB4, UBL3, EPS15, LEFTY2, COL4A1, BIRC7, ATRNL1, EIF2D, IRAK4, PSMC4, KNG1, RBMS1, TNFRSF12A, CD6, GRK2, PRKD1, CDH2, PGLYRP4, VSIG2, TPT1, IL1RAPL1, CRYAB, PSMA6, ITGAX, LY9, CD300E, IL2RB, SERPINB2, C5AR1, SLAMF8, CDH23, SLC15A1, PPARG, CD177, SLC12A4, PTPN9, SCARB1, PRKAR1A, CXCR3, FOXK2, POLR1H, CDKN1B, NFASC, MYLK, NCKIPSD, CBL, TRIM15, NTRK1, TNFRSF19, AFP, SERPINA12, ABCA1, HSPA8, IL1RAP, CXCL13, NR4A2, NFATC2, MDK, PDE7A, PIGA, XCL1, PAX5, MAPK14, ZPBP, YBX1, CLSTN2, LILRA5, MAP4K2, HDAC7, SOS1, C1RL, CD163, NTM, ITGA1, PIAS3, TSPEAR, CD48, CALR, PTGS1, VIP, SOCS1, AKT2, LPAR1, RBM26, TRAP, SDCCAG8, COL12A1, CD69, FOXN2, IRF6, RNASE1, TAPBP, PRKACA, CD22, P2RX7, CNGA1, IFNGR1, CTSK, EXOC2, JAK3, PPTC7, MYPN, PDCD10, LAMB2, HDAC3, CUL5, BAD, ITGB3, KLRC3, LTA, ARHGAP5, MMP14, MCM3AP, CD84, CNTN6, PTPN1, COL16A1, PGLYRP2, SPOCK1, DOCK7, ITGBL1, FFAR2, BMP2, YY1, MIF, KLK3, CD3E, PRTN3, CD72, CELSR2, TRO, TAB2, SIGLEC7, MAPK7, LAMB3, FCGRT, MST1, PSTPIP1, IL3RA, LAMP2, TAFA3, ENTPD2, MAPK8, KIRREL2, MPZL1, NFKB2, MMP9, IL9R, FHIT, NQO1, CASP2, ITGA9, CCL22, EMILIN2, XIAP, PSMG2, BMPR1A, MAP3K4, LRFN3, PRDM10, CXCL5, PARP1, SLC3A2, MYC, IFITM1, VAT1, DUSP1, SERPINB4, BCAM, CD36, TNFRSF10B, UBD, ADAM8, DUSP10, LAMP3, SREK1, CORT, PCDHA1, IL16, ALB, CDK7, TLR3, ADAM9, DDX39B, PCDHGB2, POU5F1, MIA, NLGN4X, ABCF1, TBK1, ELAVL1, AFF3, IKZF5, IGF1, TAL1, TSPAN2, PIK3R5, LAMA2, ALAD, TXLNA, IL33R, NTRK2, ITGB3BP, HLA-DOB, CLEC6A, CTLA4, TMIGD1, SIGIRR, IDO1, TSHR, PDGFA, MMP3, ABCB9, HCST, OPTN, DOCK1, TNFAIP2, PPP2R1A, APOB, CLIC1, AKAP17A, P2RY2, TFR2, CKLF, ACVR1, CLEC2B, ADORA1, LEAP2, KLF5, PIAS1, LY6G5C, WASF3, NOTCH1, KRT1, CCN1, MTSS1, NCF4, ZNF148, GDF6, TGFA, IL18BP, CUZD1, SREBF1, PRDM1, PTPRU, IL7R, ULBP1, ADGRA3, OPCML, SEMA4D, ACTB, HAMP, STAT1, CEBPA, HAPLN2, MSTN, APOM, DDR2, HOXB6, GSTM1, CD3G, IKBKG, TRIP6, PDGFRB, CCL5, LAMA4, SPON1, COL17A1, TNFRSF6B, PTK2B, LRPAP1, FOXN1, MAPK1, AIF1, RELT, LIF, SSB, SLAMF6, TIAL1, CD80, BTK, USP18, IL13, CXADR, STEAP1, PLAT, EPHX2, EFNA1, ACVRL1, MLLT3, BMP3, ASPH, DCBLD1, CCL3, IL27RA, CD164, GNLY, KDM6A, GPR65, PDGFRL, GNE, SIGMAR1, DMBT1, RELA, PPP1R14B, CRISP3, EPX, PDE3A, LAT, FPR2, CCL17, ALOXE3, CDH8, ATRN, TNK2, ID1, PDCD1LG2, ABCG1, MYOCD, IFIT1, MAP2K1, RP1, NOS2, LINGO2, GSTA4, CDKN2C, CEACAM7, MAP3K7, AOC3, TBXAS1, ROR1, CXCL16, CD276, CNTN3, PDCD1, OAS1, LY6G6D, NCAM1, DHX58, NLRX1, TRIM39, LGALS9, IKZF2, TNFSF10, NEXN, FLOT2, ATM, WFIKKN2, CCL18, GML, LRRN3, PTPRF, TYRO3, KLRC1, ITGAL, IKZF4, IL26, CDKN2D, FMOD, CIITA, HSPA1L, IL11, PAX7, ENPP3, EMCN, NUMB, PALLD, TRIM31, NLRP9, CDH3, CTSC, DLL1, FCGBP, PAK5, DOK2, PTGIR, PTGS2, F8, CD151, BCAP31, CAPRIN2, RPL3, PROK2, NFYB, CNIH1, CEACAM1, EGF, MCM3, TRPM7, PCDHB10, MAG, FGFR1, CEACAM16, LGALS8, CDH13, ARRB1, NPPA, MNDA, CNTN1, IGSF11, EVL, SPTBN2, SDC4, CYP1A1, CAPNS1, IL22RA1, AXL, IGSF1, HRK, SKAP1, FUT1, SIRPB1, CYP11A1, BCAR1, PNOC, CDKN1A, AMIGO2, BMP4, CYBB, MYOM1, TGM2, MAP3K2, ABCB7, PIK3CA, NGFR, GPR135, IFIT5, PPIG, PERP, CLEC2D, AVPR1A, ST3GAL3, NPHS1, VPREB1, WDR45, FADD, NOTCH2, TEP1, CD53, FTH1, IRF2, SELENOW, PNN, NFKBIL1, VTN, ANXA3, ADAM15, LY6D, LSP1, PRKG1, PTHLH, UBE2H, CD68, ADAM12, SAA4, IFRD1, MYOC, NLRP10, MALT1, THRA, SERPING1, CADM1, CD83, RHCG, FAU, ERAP1, SLURP1, TNFRSF11A, CCR7, MED27, CX3CL1, HLA-DOA, UNC5A, TSPAN7, CD244, CDHR5, BTNL3, KLRD1, C1QTNF1, FBLN5, EPDR1, ART1, HBD, WEE1, ITGB1BP1, DOCK6, TLX1, TAFA5, BRAF, DLC1, PSMA3, CIB1, CFTR, SNAPIN, LILRB2, NECTIN4, LIPE, TRPM2, PRF1, RELB, SIVA1, RAG1, SSPN, NEU1, ANGPTL4, DLG5, VAV1, NLRC4, ALPK2, NPTN, BTN1A1, CD37, IL22, ADAMDEC1, MAGED1, TRPC3, POMP, DDAH2, PKHD1, REC8, PDE4B, CD300C, LCK, IFIT3, MAPK11, DMD, SCG2, GZMB, CTNNA3, SLC11A1, CADM3, ARHGEF7, COL19A1, CMTM8, BAG2, CCL14, NLRP13, REG3A, DAD1, PILRB, SOCS7, KRIT1, LINGO1, DYNLL1, CLDN10, TERT, ADIPOR1, IBSP, CBLL1, ORAI1, HIF1A, HIVEP2, TXK, CD300A, IL4I1, TRAF2, ADAM19, SENP3, NCR3, TMCO1, CHGB, XCR1, AZU1, CGA, DXO, HLA-DQA1, IRF7, ECI2, ISG15, PSMA2, S1PR1, CCL26, IFNLR1, CBFA2T2

Column: 1471-2164-11-292-S8.DOC-0-
Caption: and the fold change was calculated for both microarray and qRT-PCR data (Additional file **8**)  Additional file 8Comparison of fold change of gene expression level between microarray and qRT-PCR experiments. The file SLA_RI_Table_S8.doc is a word file, which contains comparison results between microarray and qRT-PCR experiments  Click here for file
Genes (10): PSMB9, TAP1, PPIA, CD69, LYZ, TNFRSF9, TAP2, CST2, IL1A, PSMB8

Column: 1471-2164-11-292.nxml--LPS_stimulation
Caption: Differential expression of 14 genes (Table **7**)  Primer sequences for qRT-PCR validationB2M1CD69CST2IL1APSMB9PSMB8LYZPPIASLAIaSLA-DQBSLA-DRASLA-DRB1TAP1TAP2TNFRSF9
Genes (15): CST2, CXCL5, CCL8, CST3, CXCL8, SAA1, CXCL2, S100A9, CCL2, CXCL3, SOD2, S100A12, FN1, LYZ, FOLR1

Column: 1471-2164-11-292.nxml--Unnamed_4
Caption: Differential expression of 14 genes (Table **7**)  Primer sequences for qRT-PCR validationB2M1CD69CST2IL1APSMB9PSMB8LYZPPIASLAIaSLA-DQBSLA-DRASLA-DRB1TAP1TAP2TNFRSF9
Genes (20): CST2, CSF1R, RAN, RPS2, TNFRSF9, CD163, THBS1, FN1, NPM1, HSP90AB1, LYZ, HSPD1, CD69, TGFBI, CTSZ, IL2, CST3, FOLR1, GAPDH, NPM3

Column: 1471-2164-11-292.nxml--Gene_symbol_Pig
Caption: Differential expression of 14 genes (Table **7**)  Primer sequences for qRT-PCR validationB2M1CD69CST2IL1APSMB9PSMB8LYZPPIASLAIaSLA-DQBSLA-DRASLA-DRB1TAP1TAP2TNFRSF9
Genes (32): CTSS, HSPA8, HSPA1L, PSME1, HSP90B1, PSMB6, CTSB, HSPA9, HSPA1B, TNF, HSPA1A, IFNA5, CANX, CALR, PSMB9, HSPA5, LGMN, CTSL, TRAP1, HSPA4, PSME2, TAP1, TAP2, PSMB8, CD74, HSP90AB1, PSMB5, HSPBP1, HSP90AA1, LTA, HSPA6, PDIA3

Column: 1471-2164-11-292.nxml--Gene_name_Symbol
Caption: Differential expression of 14 genes (Table **7**)  Primer sequences for qRT-PCR validationB2M1CD69CST2IL1APSMB9PSMB8LYZPPIASLAIaSLA-DQBSLA-DRASLA-DRB1TAP1TAP2TNFRSF9
Genes (11): B2M, PSMB9, IL1A, TNFRSF9, PPIA, CD69, CST2, TAP2, PSMB8, LYZ, TAP1

Column: 1471-2164-11-292-S9.XLS-LPS-Human_GeneName
Caption: cells. Three of the most up-regulated genes are IL2 (fold change close to 10), CD6**9**  Additional file 9Detailed information of differentially expressed genes after LPS or PMA/ionomycin stimulation. The file SLA_RI_Table_S9.xls is an excel file which contains two sheets. The "LPS" sheet contains the detailed information on differentially expressed genes after LPS stimulation, and the "PMA_ionomycin" sheet contains the detailed information on differentially expressed genes after PMA/ionomycin stimulation  Click here for file
Genes (90): ACAA1, ALCAM, HLA-DRB1, LGMN, PGD, GSN, CFD, ZFP36L2, PDK1, CUL5, AHR, EGR1, CST3, CTSW, HLA-DMB, NQO1, CST4, FCGRT, TMEM106A, CTSD, AKR7A2, HLA-DRA, LYZ, FKBP15, POLR1D, S100A10, ZYX, HBB, IRF5, HLA-DMA, FOS, CEBPD, RASSF1, ARL4C, PLA2G7, TNFRSF1A, RNF130, CCR2, ETFB, CTSZ, ID3, CADM1, AXL, JAML, ARRB1, HPSE, IRF8, NCF4, RNASET2, CD74, HLA-DQA1, ANKZF1, C5AR1, LGALS1, TXNDC12, TLR8, LAPTM5, HLA-DOB, ITM2B, TNFSF11, VSIG4, LAMP1, CEBPA, CPT1A, CTSB, CYBB, FABP5, CTSS, MARCKS, FN1, CST2, FOLR1, PRKACB, IL32, FCN1, C1QA, TIMP2, CXCL10, CALM2, TGFBI, VCL, HLA-DQB1, CD1A, VCAN, CSF1R, TXNIP, NAGK, PSAP, SCARB2, TLR6

Column: 1471-2164-11-292-S9.XLS-LPS-Human_GeneName_1
Genes (161): MS4A6A, WFS1, PSME2, IL1RN, LTB, IL1RAP, GBP1, SERPINB2, THBS1, PIM1, NPM1, CSF3, CCL8, H3-3B, MS4A7, TNFAIP6, PPIA, ATP6V1B2, NDUFA7, DUT, CCL23, TNFRSF13B, PCLAF, IL1B, UGCG, E2F1, NFKB2, HSPA6, MMP14, CCL2, SOCS1, CD14, HMGN2, SEC61G, IFITM1, CXCL2, PCDHGC3, NEK6, SDC2, UBE2S, PAPSS2, RGCC, C1R, CXCR4, EMP1, CD44, NFKBIA, GBA1, PPBP, GBP4, SIGLEC7, CFLAR, SHCBP1, MS4A1, CD55, S100A12, ACTG1, NFKBIB, CCL3L1, HSP90B1, TOP2A, PSMB3, SDC1, APP, PSMB7, ACO1, H2BC12, TNFRSF18, PIK3R5, SAMSN1, SMPDL3B, HNRNPA1, RPS2, SOD2, LHB, CXCL5, RRM2, PTPRJ, CTSL, CDIN1, ISG15, HCK, HNRNPA2B1, MCM6, TXN, CCL22, GFPT1, FTH1, LTA4H, PCMT1, ARG1, PF4, IGLL1, UPP1, CA4, HIF1A, SRSF1, PLAUR, UBE2C, BIRC3, ATP6V0B, TXNRD1, PIK3CD, HSP90AB1, MGAT4A, EPAS1, ATP5MC1, LYN, CEBPB, MMP9, SAA1, NPM3, CXCL3, CXCL6, NT5DC2, SLC2A3, HK3, IL1A, RAN, SDF4, PCNA, H4C11, HTRA1, IDO1, CCT4, IL10RB, PKIB, SPP1, CCL4, GNLY, EIF4G1, S100A9, SOCS3, IL1R2, GAPDH, POU2AF1, SRSF3, DSC2, ATP1B1, EMILIN2, TFRC, CCR7, SEMA7A, VARS1, CD274, LDHA, ACSL1, TNFAIP3, RYK, PDIA4, FURIN, CCL3, JCHAIN, TGM3, CCDC50, SMPDL3A, PSMB8, CXCL8, HSPA5, SLC1A5, HSPD1

Column: 1471-2164-11-292-S9.XLS-PMA_ionomycin-Human_GeneName
Genes (1003): PNPLA6, LST1, RSRP1, ADAM28, ZFP36L1, TSC22D3, CD47, CD59, C1QA, FAM162A, MIER2, LAPTM5, FCGR3B, NPEPL1, ITM2B, DEDD, LRP1, THBS2, CHD6, SELENOP, TDP2, PRPSAP2, PSMF1, SLC40A1, IL6R, ANKRD13A, CIRBP, SLC8B1, ITIH5, POGZ, FCER1G, CD33, SQSTM1, HLA-DQA1, TYK2, CLDN10, FUCA2, CCDC51, GAA, KLF1, CD4, CDKN1A, RGL1, TCIRG1, TPM4, SH2D1A, ANXA1, ADD3, UNC5C, SZT2, TMEM144, DCAKD, MAPKBP1, CD55, NOTCH2, KEL, ATP2A1, CSF3R, SH3BGRL, CENPM, COTL1, NPC2, FLNA, MYO9B, EPHX2, C19orf25, STAB1, ACSBG2, CORO1A, TGFBR1, FXYD6, CCL23, GPX1, WDR91, ATP2A3, RB1CC1, IL18, AK1, HMOX2, SAMD14, ESYT2, EMILIN2, MACF1, RECQL4, CCR1, PGD, VAMP8, WDR90, CYB561A3, SLC11A1, FGR, ITGA1, UNC119, SULT1A1, IGFBP5, DNAJB1, SCPEP1, CD164, KLF3, AFF3, DEF6, FOSL2, ARHGEF10L, LTBP4, FOLR1, TLN1, PPFIBP1, CERK, SPSB3, CD163L1, GP9, SKIC2, AAMDC, HSPA1B, LNX1, PYGL, SERPING1, SERINC1, CD180, GABBR1, TMEM120A, TRAT1, TGFB2, MAP1LC3A, IKBKG, CTSA, BANK1, ACP5, WFDC1, C1QC, PRKACB, FTCD, CCM2, TRIM26, C1GALT1, CD163, IFNA5, SHC1, LAIR2, AIF1, KLF2, CCR2, DOCK2, ARL4C, ABR, SLC49A3, NCF2, SSH1, AKIP1, SH3KBP1, PBX2, HBA1, TCTA, HAGHL, MAP1LC3B, PDE7A, PDE4A, CTSW, SCGB1D4, SAT1, CAPN1, CTSH, CIITA, FCHSD1, CST4, HEXA, ADAM15, PWWP3B, LHX3, NRN1, C2, AKAP17A, FYN, DGKA, GIT2, RNASE4, SEMA4B, PPT1, CD46, ATP6V1A, GPM6A, C5AR1, TSC22D4, SYVN1, CD79A, ENG, CLDN1, MED1, SAA1, ZC3H3, NLGN2, VPS13D, PLCG1, AMPD3, TGFBI, ARHGEF1, LGMN, PPT2, CARD11, NREP, CD63, NLRP7, BCL2L14, CAT, CNN2, NFASC, ZFAND2A, RAB4B, NFATC2, CORO1B, RBL2, IFNGR1, CAMK2N1, SDS, RAP1B, TRIB2, PIK3R1, ADRA2A, CD52, COXFA4L2, PF4, CD38, RRBP1, GPX3, ECM1, ABLIM1, VSIG4, PLCD1, DAZAP2, CHN1, ATP6V0C, SFTPA1, NUDT14, NPR2, DNAJB4, LY86, RPP21, RGS19, ALDH4A1, CST2, H1-10, MATK, ADAP2, VAMP2, FCN1, PRC1, ICOSLG, FCN2, MYLIP, PPM1A, CAMK4, TENT5A, PRR14, PRMT7, KAT5, JPT1, PREX1, SMO, ABHD16A, GRAP2, IFI6, CD79B, LRP10, HLA-DMB, FCRL3, YWHAZ, SP1, LGALS1, ZBTB4, JUND, AQP9, LSM2, CASP1, SLC7A7, CAPG, CADM1, PPP2R5C, HLA-DRA, TARBP1, CYBA, LEF1, CCNL1, TANC2, PITPNM1, RAB22A, PI4K2A, SAXO6, SEMA4A, TBK1, C14orf132, IQGAP1, BTG1, FARP1, EP300, AP2A2, LRIT1, ABCA7, CD8B, FGD2, TBL2, COL16A1, PLXND1, ETS1, ANGEL1, PICALM, EEIG1, MAN2B1, ARRDC4, UBE2L3, CXCL5, GNA15, PTPN13, NAV2, FES, H2AC6, DDX23, ACSS2, TRB, ST6GAL1, PLVAP, MRTFA, TOP1, ITGB2, WDTC1, PDLIM2, IL17RA, TOLLIP, CCL2, MTA1, CLEC2D, CD14, JAK1, DOK1, CREBBP, CUL5, HLA-DQB1, RNPEP, SELL, S100A10, RAC2, CMTM7, ABRACL, EDIL3, ADGRE3, CD37, CLDN5, TAX1BP3, SLC46A1, PCED1A, POLDIP2, ST3GAL3, TNFRSF19, GADD45A, HLA-DRB1, TP53INP2, FNDC3B, SLC4A4, ATF7, SLC15A3, MOV10, ESYT1, GIMAP6, LY6E, ITGA4, PACSIN2, SORBS3, CFD, PPP1R1A, RAB5C, ADAM8, LEPROT, TMSB10, CEBPB, ITGB7, PRKCD, CDC42SE1, NXNL2, RNF112, ACVR2A, BLVRB, IFNGR2, ITGB5, IL10RA, PIR, PRDX5, ACTR1B, PTGDR, ELL, SPAM1, PSEN2, WHR1, SCAMP2, MPP1, S100B, HCK, APOE, S100A11, TLE5, PTPN1, SYK, KIF21A, B4GALNT1, ID3, MUC17, SHB, MERTK, BNIP3L, CCNL2, CSF1R, H2BC21, CD99, CAMK1, CXCL6, TEF, NUMBL, RIPOR2, GMPR, DGKZ, C7, ACP2, C1QTNF2, CNNM4, HCLS1, PRR3, IL7R, TRIM38, C1QB, LRCH4, HEBP1, HLA-DOA, LIMS2, DSE, GALNT14, KLRG1, CLCN5, SLCO3A1, LAMP1, EPCAM, PSMC5, U2AF1L4, HPSE, FAM53B, KCNQ1, ICAM3, GPAA1, THY1, KLHL41, SEMA5A, RPS3, PHLDA2, CAMKK2, DNASE2, SIRPB1, IGLL1, ASL, PTAFR, CEBPD, SLA2, PIK3IP1, CDKN2D, PSD4, IGSF6, LAT2, RNF149, MXRA5, MYH9, ITGA6, PRKAR2A, TNFRSF1A, YPEL3, ACAP2, IKZF1, CXXC5, NDRG2, CNP, FSCN1, IGF2, PLD2, SEC62, TXNIP, EVL, TMCO4, CXCR4, SCUBE1, SCARB2, CTSK, CX3CR1, GIMAP5, RNF125, PPARD, FCGR2B, ID4, IFIT1, PTPRC, MARCKS, SH3BP5, NCOA2, MAPK3, HSPA1A, KCNJ8, IKZF2, CD300C, RAMP2, ACAA1, SLC46A2, DYRK2, TSPO, IER5, PTN, TLR1, GLUL, MEF2D, NAGK, GNAI2, LTB, NR5A1, MAP4K2, TRD, ZDHHC3, MDK, PIK3CG, RCAN1, HLA-DOB, CDKN1B, GIMAP4, FAM117A, C3AR1, BRI3, GSR, TAL1, MXI1, TNFRSF21, TOB2, NT5C2, CTNND1, VCAN, STK38, ST3GAL1, SOX13, NCOR1, NHERF1, PLEKHG3, SPON2, C4BPB, IKZF3, FGFRL1, CD300A, PECAM1, CARD6, POU5F1, ADGRL2, NRROS, NRXN1, RARA, C1orf116, NEU1, SETX, PAK1, TPM2, ASAP1, FN1, SLC39A13, FLI1, LAPTM4A, ARRB1, CD74, WDR88, TNS1, SLC25A11, CPT1A, CYTH1, PDE4B, CYBB, HDAC1, LYZ, MYBPC3, PHACTR1, SDC2, RNF185, BTK, PPBP, SNN, INPP5D, RNF130, SARM1, CDIP1, VAV3, SOX10, CD24, RGL2, PML, OLFM1, ERAP2, RASSF1, PLG, CSTB, TLR4, HIPK1, MALT1, MTSS1, PRKCB, FCGRT, NCF1, RHOB, ARRB2, PPP1R9B, HBP1, ITSN1, F13A1, SMAP2, H2BC12, CTSS, ADAP1, SPOCK1, ULK1, PARVG, GLIPR2, GNB1, GATA3, PBXIP1, OLR1, ZYX, CCR6, SIGLEC1, PLEKHF1, ARHGDIB, POMT1, BIN3, TPT1, TBL1X, B4GALT1, CORO2B, SYNE1, THBS1, CEBPA, SLC4A11, TBXAS1, DDIT4, SIRPA, COL10A1, SNAI1, GAB2, UBE2H, HPS1, DCSTAMP, WWP2, PYCARD, PHF1, PAFAH2, ST8SIA1, SSH2, LDHD, SERPINB1, SAMHD1, CTNNB1, MAF1, COL5A1, GLMP, GNS, GABARAP, METTL25B, RBPMS, CYBRD1, ZFTRAF1, ST3GAL2, IL32, PLAC8, ARPC1B, TAP1, MYO1E, HDAC5, MEF2C, PPP2R5B, POLD4, DECR1, RALB, ARPC5, DUSP1, HLA-A, GLIPR1, NFATC3, PEMT, SIGIRR, PROCR, NINJ1, AKR1A1, IL1RAPL1, OCLN, CCL7, SLC25A24, ANO10, PRCP, RALGDS, LILRB4, MTHFR, CD86, GLI1, NQO1, TLR8, GPR37L1, ARHGEF7, ITM2C, TMBIM1, GNG3, P4HA2, IL1R2, GSN, ORMDL1, HLA-DMA, AGPAT2, CD68, LYST, GPR137B, AKAP13, NTRK1, AGRN, OBSCN, S100A6, IER2, RCAN3, PSMD5, CHMP1B, KCTD12, SELPLG, LCP2, C6orf89, FOXO4, C1QTNF5, HTRA1, IRF5, PTH1R, P2RX7, TLR6, ARIH1, CSRP3, ARHGAP22, CNR2, PTOV1, ING4, SPOCK2, ABCB1, AQP3, ACTN1, CD276, EZH1, ATRN, MMP14, HOXD4, TBCC, C8B, YPEL5, CTSB, NECAP2, CREB3L4, GRAP, SLC46A3, SGSH, PLCL2, RETREG1, CMIP, SIGLEC7, UBE2Q2, GPSM3, CST3, CD1A, STX18, QSOX1, EVI2A, FAH, TRAF3IP3, TMEM123, TMEM97, ZFP36L2, HEXB, FOXO3, CKAP4, SLC66A1, PTPN9, PAX3, HERPUD1, SDC3, ITGA5, ITIH3, BMP1, PRR13, FGL2, PSTPIP1, SATB1, IFNAR2, SLC19A1, MGST1, IQGAP2, ADA2, CRH, SERPINB2, LEP, SLC20A2, ANTXR2, FGD3, NADSYN1, FASTKD4, H2BC26, SGMS1, MANBA, MAP3K1, FLOT2, CCNG2, TGFBR2, TPP1, HMOX1, TYROBP, CTSD, CCHCR1, KDM3B, GLT6D1, CD72, SPTAN1, PNRC2, CTSZ, OBSL1, DYRK1B, PLP1, CFP, PNRC1, TRIM39, KLF13, RASGRP2, CD7, NNAT, GMEB1, WDR13, PKN1, HMCES, IRF2, NFE2L2, HBB, LXN, KMT2A, UTRN, TOB1, CD8A, STAMBP, SUN2, CDCP2, PAPSS2, TMEM45B, KYAT3, IL16, RASAL2, NLRP10, DACT3, LILRA5, EPB41L2, STK17A, DOK2, ANG, PLD4, RENBP, FBLN2, CDKN2B, TMEM106A, CTDSP2, ASAH1, PLA2G7, ATP6V1G1, S1PR4, CHPT1, FBL, CD247, LCP1, ITCH, RAET1L, CAPN3, BTG2, BTD, PPARG, SDC1, DAB2, PIMREG, SDCBP, PDK1, TXK, IRAK2, AXL, MPP3, TARP, ZHX3, DBP, TOM1, RARG, IKBKE, TMEM50B, ZNFX1, OSR1, PDX1, DNASE1L1, PLA2G1B, GRB10, SLC61A1, ADIPOR2, ERLIN2, IFNAR1, TNFAIP1, FERMT3, NUAK2, RDX, KLRD1, BIN2, LNPEP, FOS, DAPK3, STING1, SPTBN1, UCK2, ZNF672, MAP3K11, C1R, LRPAP1, CXCL16, PDGFB, ID1, MYD88, FTL, NCF4, SMTNL2, NAGA, CDH13, IRAK3, PIK3C2B, SH2D3C, STAT6, CCDC88A, TRIM13, JUN, CARMIL1, TREML2, GSE1, PDCD4, RAC1, BIN1, CDH24, RAP2B, EPB41, FMNL1, SMAD4, C8G, MSR1, APP, RNF44, MS4A1, IFI30, CALR3, IFNL1, RARRES1, SLC66A2, GRN, AMH, FLOT1, GBA1, RASGRP1, SASH3, ARRDC3, VAT1, PLEKHM1, IL6, PSAP, CYB5R1, LPIN1, CTSF, IL13RA1, COL6A2, MAFB, RNASET2, TESK2, PDE9A, DYNLT3, HSPA1L, NRG1, PCDHGC3, LTBR, SLC11A2, DHRS3, TCF7, DUSP6, SPI1, TIMP2, XYLT2, VCL, KIAA0319L, NID2, SF3B1, OSTF1, THEMIS2, DELE1, TTYH3, ZFAT, PSMD9, SIT1, UCP2, NR3C1, PTCH2, EFEMP2, ANXA5
